Paper: PMC3423760
Gene lists read by software from the paper's tables and supplementary files (Rummagene). Names were converted to human gene symbols, whatever the organism studied; row order is not kept.

Column: rado-46-01-32.nxml--Gene_Symbol; rado-46-01-32.nxml--gene
Caption: selected genes evaluated by microarrays or qRT-PCR were similar and did not differ significantly (**Table 5**)  Comparison of differential gene expression by microarrays and qRT-PCR for selected genes after bleomycin treatment, electroporation or electrochemotherapy with bleomycinmicroarraysup-regulated genesaHSPA1B1,6 ± 0,2LASS2PHLDA2PRKCDdown-regulated genesaVIMno change in expressionaLAMB3
Genes (6): PHLDA2, VIM, LAMB3, PRKCD, HSPA1B, CERS2

Column: rado-46-01-32.nxml--DOWN-REGULATED_GENES
Genes (22): SGK1, SPARC, HTRA1, MERTK, RET, HSPE1, TBCA, TNFRSF14, LDHA, C1QBP, VIM, RPA3, NT5E, ID3, PDCD5, CALM3, PSMB7, CYP2A7, YWHAZ, TOP2A, TUBA4A, NME1
